Paper: PMC12087650
Gene lists read by software from the paper's tables and supplementary files (Rummagene). Names were converted to human gene symbols, whatever the organism studied; row order is not kept.

Column: KEPI_20_2503824.nxml-Table_3-Gene_ID
Genes (29): MAF, ARHGEF28, PLXDC1, GFI1, INPP1, CADM1, ZNF365, NOG, EOMES, EFNA5, TGFBR3, FRRS1, SOX13, GLB1L2, CCR7, KIF21A, MYO6, KIAA1671, KLRC3, ACSM1, GZMH, SIGLEC8, KLRC2, ZBTB38, TPRG1, CYSLTR2, RAP1GAP, FCRL6, PPP2R2B

Column: KEPI_20_2503824.nxml-Table_4-Unnamed_7
Genes (15): SYT11, PIK3R6, GPA33, TRABD2A, RAB11FIP5, NOG, PLXDC1, NUGGC, GZMH, CCR7, SLC29A1, MYO6, MCOLN2, SOX13, KIAA1671

Column: KEPI_A_2503824_SM6435.docx-3-Unnamed_0
Genes (5): TIMP1, B2M, ADM, GDF15, SERPINE1
